Paper: PMC2721853
Gene lists read by software from the paper's tables and supplementary files (Rummagene). Names were converted to human gene symbols, whatever the organism studied; row order is not kept.

Column: 1471-2164-10-324-S5.xls-exonerate_sc200id90_out_process-Closest_Gene
Caption: on opposite strands of the HTR database (see Figure 2). According to our criteria, 2**5**  Additional file 5Additional file 5. Mapping of DSA probesets to 163 unique SAS containing HTR clusters with representative public database identifiers  Click here for file
Genes (132): EIF5B AGFG1 HNRNPU PPP4R3B LMCD1 B4GALT1 TREX1 PPP2R2A IL6ST TYMP CDKN1C RBM15B DCBLD2 SNTB2 AGO2 RUFY2 EMC7 KCTD9 COX15 NCKAP1 IER3IP1 TOMM22 LYRM7 SIKE1 WSB2 HIVEP3 PDGFA JAG1 HSP90AA1 CD58 TRAM1 APLP2 MCL1 TRPM7 LONP2 IRGC TXN SBSPON DDX6 PSIP1 PGGT1B PSMB4 THRAP3 LHFPL6 CDC42SE2 PPP3CA ARGLU1 RAPH1 FAM171B TOB1 LIPT1 NANOS1 EIF4B PHF10 EIF2AK1 NUDCD2 GRSF1 HERC4 DOCK5 KCNJ2 ABCA5 RBM6 UBE2H POLR2D MAN2C1 PTPRS SEPHS2 RIT1 GLG1 LTAP1 SRGAP2C CSNK2A1 AKAP12 MIDEAS RAC1 ZNF83 ZNF586 TBC1D25 SFT2D1 TWF1 S100A8 EPB41L2 CSNK1A1 SAT1 SIN3A MRPL57 ITCH DCAF10 CDV3 JUN SBNO1 STC1 ALG5 RGL2 RAD1 NFE2L2 TC2N RPL38 NOD2 ANP32E AP1S2 RAP2B CALML4 CLVS1 WDR5B DIPK2A NIPAL3 HNRNPD INSR NUCB2 ZBTB43 EBP NFIB HNRNPA2B1 LYRM2 AZIN1 USP34 RPS27L HLCS PHACTR2 DIPK1A BOK SLC4A5 ITGB5 RAB2A ERRFI1 DLG5 SLC39A8 FAM76A EXOSC3 ELOVL5 SEL1L
